Paper: PMC10307834
Gene lists read by software from the paper's tables and supplementary files (Rummagene). Names were converted to human gene symbols, whatever the organism studied; row order is not kept.

Column: 41598_2023_Article_37511.pdf-1-Unnamed_0
Genes (13): HLA-DRA, C6orf15, TSBP1, COL11A2, ILRUN, GRM4, GABBR1, TNXB, LY6G5C, MCCD1, TRIM31, HLA-DRB1, BTNL2

Column: 41598_2023_Article_37511.pdf-5-Gene
Genes (13): C6orf15, MUC21, COL11A2, LY6G5C, ABHD16A, TRIM31, TAP2, MDC1, RING1, TRIM40, TUBB, ZBTB9, TSBP1
